Source: Rummagene, which extracts columns of genes from supplementary tables. Genes are given as human symbols even where the study used another organism, and not in the table's order.

Genes (276): AAK1, ABI3, ACLY, ADCK5, AGT, AKR1B1, AKT1, ALOX15B, AR, ARPC1B, ASF1A, ASPH, ATF7IP, ATM, AURKA, AXL, BAG3, BCL6, BHLHE40, BLK, BLVRA, BMI1, BRAF, BRCA1, BRD7, BTG3, CAV1, CAVIN1, CBX7, CBX8, CCN1, CCND1, CDK1, CDK18, CDK2AP1, CDK4, CDK6, CDKN1A, CDKN1B, CDKN1C, CDKN2A, CDKN2AIP, CDKN2B, CEBPB, CENPA, CHEK1, CIP2A, CKB, CPEB1, CSNK1A1, CSNK2A1, CTNNAL1, CXCL1, CXCL8, DDB2, DEK, DGCR8, DHCR24, DHX9, DLX2, DPY30, DUSP16, DUSP3, E2F1, EHF, ENDOG, EPHA3, ERRFI1, ETS1, ETS2, EWSR1, EZH2, FASTK, FBXO31, FOS, FOXM1, FOXO3, FXR1, G6PD, GAPDH, GATA4, GKN1, GLB1, GNG11, GRK6, HDAC1, HDAC4, HEPACAM, HIVEP1, HJURP, HK3, HMGB1, HRAS, HSPA5, HSPB2, ID1, ID4, IFNG, IGFBP1, IGFBP3, IGFBP5, IGFBP6, IL1A, ING1, ING2, IRF3, IRF5, IRF7, ITGB4, ITPK1, ITPKB, ITSN2, KCNJ12, KDM4A, KDM5B, KL, KSR2, LATS1, LEO1, LGALS3, LIMA1, LIMK1, MAD2L1, MAGEA2, MAGOH, MAGOHB, MAP2K1, MAP2K2, MAP2K3, MAP2K6, MAP2K7, MAP3K6, MAP3K7, MAP4K1, MAPK12, MAPK14, MAPKAPK5, MAST1, MATK, MCL1, MCRS1, MDH1, MECP2, MMP9, MOB3A, MORC3, MVK, MXD4, MYC, MYLK, NADK, NANOG, NDRG1, NEK1, NEK4, NEK6, NFE2L2, NINJ1, NOTCH3, NOX4, NR2E1, NTN4, NUAK1, OTX2, P3H1, PAK4, PATZ1, PBRM1, PCGF2, PDCD10, PDIK1L, PDPK1, PDZD2, PEBP1, PEX19, PIAS4, PIK3C2A, PIK3R5, PIM1, PKM, PLA2R1, PML, PMVK, PNPT1, POT1, POU5F1, PPM1B, PPM1D, PRKCD, PRKCH, PRMT6, PROX1, PRPF19, PSMB5, PSMD14, PTTG1, RAD21, RAF1, RB1, RBP2, RBX1, RNASEL, RPS6KA6, RSL1D1, RUNX1, RUVBL2, SELENOH, SENP1, SENP2, SENP7, SERPINE1, SFN, SGK1, SIK1, SIN3B, SIRT1, SIRT6, SIX1, SLC13A3, SLC16A7, SMARCA4, SMARCB1, SMG1, SMURF2, SNAI1, SOCS1, SOD1, SORBS2, SOX2, SOX5, SP1, SPIN1, SPOP, SRC, SREBF1, SRSF1, STAT5B, STK32C, STK40, SUPT5H, SYK, TACC3, TBX2, TERF2, TERT, TFAP4, TFDP1, TGFB1I1, TLR3, TMSB4X, TNFSF13, TNFSF15, TOP1, TP53, TP63, TPR, TRIM28, TRPM8, TXN, TXNIP, TYK2, UBTD1, USP1, VEGFA, VENTX, WNT16, WNT2, WRN, WT1, WWP1, XAF1, YAP1, YPEL3, ZFP36, ZMAT3, ZNF148
Column: Table1.xlsx-Sheet1-MARCHF5

Paper: PMC11839597
